Paper: PMC13811405
Gene lists read by software from the paper's tables and supplementary files (Rummagene). Names were converted to human gene symbols, whatever the organism studied; row order is not kept.

Column: v1.xml-TABLE_2-Primary_gene
Genes (5): ITGA2, ITGA3, ITGB6, LAMA3, LAMB3
